Paper: PMC11304145
Source: Rummagene, which extracts columns of genes from supplementary tables. Genes are given as human symbols even where the study used another organism, and not in the table's order.

Column: tlcr-13-07-1756.nxml-Table_1-Gene_symbol
Genes (24): MYB TFAP2B IRX4 PLEKHG4B PTHLH SOX2 TFAP2A IGF2 CA9 CXCL11 SYT8 TRIM74 FOXD1 MIF ART3 CALB1 SERPINB5 PNCK GPR87 KRT5 P2RY12 LGALS7B COL7A1 TP63
